Paper: PMC4660286 (part 3 of 3)
Source: Rummagene, which extracts columns of genes from supplementary tables. Genes are given as human symbols even where the study used another organism, and not in the table's order.

Column: mmc3.xlsx-Substrates-GENE_NAMES
Caption: substrates and 815 putative SUMO2 substrates in A549 cells (Figure 3B; Tables S1 and **S2**)  Table S2. SUMO2 Proteomic Dataset in Uninfected and IAV-Infected A549s, Related to Figure 3
Genes (779): FOXM1, HMG20B, MACROH2A1, ORC3, PCNA, MSANTD4, H1-5, EP300, KDM5A, NSMCE1, RREB1, BAZ2A, KDM2B, KHSRP, RANBP2, TERF1, AKAP17A, GPATCH8, RAI1, ZNF282, PHF10, SMC4, ERCC4, TASOR2, TFPT, BAZ1B, CEBPD, POGZ, BOD1L1, ETV4, EME1, USP28, ANAPC4, MSH2, NOP56, PLS3, JUN, ZRANB2, ADNP, MYC, CHD1, PRPF6, ZNF532, ZNF638, SNRPD2, SIRT1, ATN1, PDS5A, ZBTB3, RTF1, RBM19, ZNF213, PIAS3, CBX8, BANP, POGK, RXRB, ZZZ3, SMC2, GABPA, THAP10, ZBTB7A, VPS72, ANAPC2, SNRPA1, SMARCB1, CENPC, NFATC2IP, MATR3, BRD4, PARP4, MPHOSPH10, ZSCAN21, SPEN, YWHAQ, SMCHD1, ANXA5, YLPM1, DNAJC9, DDX24, ZNF592, SMARCA5, MED17, ZFR, TPR, SMARCA2, AHNAK, SUPT6H, LTV1, PCGF6, MGA, IRF2, MPHOSPH6, CDH13, CSE1L, CCDC12, AFF4, TCEA1, CDC73, RBM8A, IQGAP1, SKIL, S100A6, UTP14A, NCOA3, MYPOP, PTPN1, POLR1A, MAP7, BRWD1, NPM1, CENPQ, HCFC1, NFKB2, ERF, DPYSL5, ZBTB45, PTBP1, VCP, PNN, PJA1, VAMP5, KLF12, ATAD2, FANCE, CWC22, DNAJA2, MCM2, XPO1, ATF7IP, SMAD4, AHNAK2, CDCA7L, PRDM11, SYMPK, SF3B2, PHF2, TMPO, EHMT2, ZHX2, ZC3H13, PBRM1, TDP1, PRRC2C, KLF5, PTMA, NUCKS1, NCAPD3, HIPK2, SNIP1, DDX27, CENPB, EP400, CPSF1, BCL11B, NCBP3, ZNF518A, ZFP91, ZNF280C, LUC7L3, MRE11, LMNA, SETDB1, ZNF292, NIFK, BEND7, RBM33, SMARCA1, GTF2I, UBE2K, BLM, TERF2, KIF4A, HDGF, DAXX, ARID2, ANP32A, HMGN1, KDM1A, HEATR1, MECP2, BEND3, SLC7A5, TDG, PHF14, TAF5, ZMYM1, FOXA2, ZNF106, CHD3, MSANTD2, TOPORS, AK2, RFX7, MITF, RPS7, TAF4, NHP2, FOXA1, GSPT1, FAM50A, NIPBL, KIAA1958, SMC5, DHX8, SLTM, EAF1, ESF1, TFAP2C, LIN37, POLR2E, SLF2, NPAT, GTF2IRD1, MRTFA, PTPN11, ZNF496, TOP2A, TFCP2, ZNF800, CD2AP, NSRP1, IRF2BP1, CBX4, ZC3H18, TFAP2A, CEBPA, ADAR, FANCG, TAF3, UBR5, EXOSC10, UTP3, INTS3, MORC2, CHD2, HNRNPR, LAS1L, ZBTB20, PRDM2, WRNIP1, UBE2Z, ZBTB2, POLR3D, GMEB1, POLR1G, SUMO3, RUVBL2, HNF4A, SARNP, DPF2, UIMC1, ZBTB1, UBA2, GLI2, QRICH1, BDP1, SAFB, ZNF451, SEC62, DNTTIP2, DGCR8, RSL1D1, RFX1, MACROH2A2, SKP1, LCOR, SQSTM1, MORC4, SIN3B, SNRNP200, BRD1, XPC, WDR3, CASP8AP2, SUMO1, BCL9L, SIX4, NFIL3, NACC2, PSPC1, TAF6, UBP1, MLLT3, MSH6, PPHLN1, ETV6, ZCCHC7, BCLAF1, PCF11, SMC6, NBR1, DCLRE1A, ACIN1, GATAD2B, MCM4, IRF2BP2, PSIP1, PLOD2, MKI67, TERF2IP, WIZ, TLN1, SCAF11, ZMIZ1, ATRX, TP53BP1, GEMIN5, SRRM2, CTNNA1, GTSE1, NCOR1, ZNF460, SUPT16H, VPS13D, TNRC18, CTBP1, ZMYM2, ZKSCAN8, BRD3, BCORL1, ORC2, PHF12, CTCF, KMT2C, SLX4, UBE2I, EIF3E, DNAJC8, CENPF, POLR3E, ELF2, THRAP3, EFHD2, ILF3, HDAC1, ARHGEF1, RBM28, FAM169A, ZNF462, ZBTB21, YEATS2, SENP2, RBM25, CENPI, NFIC, NCAPH2, TENT4B, ZBED5, SLC4A1AP, RUVBL1, HSPA14, RPS5, BRAT1, ZBTB44, BMS1, ERCC6L, HNRNPAB, IK, H3C15, LRIF1, ZBTB10, IGBP1, PSMD12, ZMYM6, MSL1, UBTF, ABR, TP53, RBM26, IST1, TAF10, HNRNPUL1, NSMCE4A, SERBP1, ZBTB33, CENPO, ERCC1, CREB3L2, BICRA, IWS1, ARID4B, KCTD1, SLK, CTR9, PROX1, LARP1, ZBTB14, CDC23, VGLL4, NOL11, RESF1, BAG3, PIAS2, DHX9, RNF111, CSTF2, BRPF3, SLX4IP, RBM6, ZNF777, C14orf93, FLNB, BASP1, MIDEAS, PDIA3, PPP1R26, HTATSF1, HMG20A, ZBTB25, ITGB3BP, NFATC2, ZMYM3, PPP1R10, ZIC5, MAP4, CROCC, NOP58, SRCAP, RAD21, ZFHX4, BRD7, ELK3, ZMYND11, VCL, AHCTF1, ZNF579, ZNF609, SAFB2, MAFF, RMI1, NRIP1, HOMEZ, ZNF770, H4C1, PSMD7, ADNP2, ZNF629, SAP30BP, NSMCE2, CD44, RRP15, MORC3, TCF20, ZHX1, PPM1G, BARD1, WDHD1, SAE1, POLD3, RSF1, NSMCE3, JUNB, FOSL2, DDX59, PML, HDGFL2, SUPT5H, NOP2, WBP11, CLSPN, PUDP, PTMS, ZNF444, PARP1, RAD54L2, SSRP1, CENPH, DNAJA1, ALDH3A1, SENP6, KIF5B, ETF1, SMARCE1, OGT, AFG2A, HSF2, TMOD3, SLC3A2, ARB2A, FANCM, JUND, PRDM1, MBTD1, PHF20L1, MTREX, SRSF3, SNRPB2, HP1BP3, BCL7A, PKNOX1, DDX23, CACTIN, ZMIZ2, GLYR1, SFPQ, CDCA2, BRCA1, MYLK2, RPS18, CANX, GTF3C4, ZNF48, MBIP, BRD8, THOC1, SIN3A, MAML1, TRA2A, DIDO1, NR3C1, SATB2, MDC1, NFAT5, PSMD1, EXOSC9, CAVIN1, FOXP4, SSB, ETV5, EHMT1, SMARCC1, ZNF202, MAP1B, FOXK2, COIL, SEC22B, CHAF1A, CDK11B, CENPU, FUBP3, RTTN, RBM27, ZNF787, CTTN, CPSF2, RANGAP1, ANP32E, ARID1A, BUD13, RAD23B, MAFG, THOC2, RPS25, SETX, ZEB1, MBD3, CUX1, NUCLEOLIN, EIF4A3, C5orf24, CDC5L, UTP18, PHIP, LRRC59, SAP18, BRD9, RCOR3, ZBTB4, TCERG1, TAF7, THAP11, BAZ2B, PRPF8, NACC1, XBP1, PSMD11, CHD4, PDS5B, USP39, CHAMP1, TRIM24, NPM3, BRMS1L, SUPT3H, SF3A1, TAGLN2, LEO1, CTNNBL1, FUBP1, DR1, RBBP6, L3MBTL2, SART1, KLF3, SAP130, RBBP8, PCBP1, ANKRD11, NFRKB, ZNHIT6, GON4L, KIF23, SLC1A5, SUZ12, HCFC2, UBN2, TFRC, IRF2BPL, SP1, SNW1, PIK3C2A, KMT2B, NAB1, YWHAE, TFAP4, SON, RPRD2, KCTD15, CBX5, MAFK, ZNF784, MRGBP, TEAD1, ZHX3, STAG2, FANCI, L3MBTL3, PAXBP1, SRRM1, SF3B1, ANXA1, NOL4L, FIP1L1, GATAD2A, SPINDOC, ARID4A, NSD1, RANBP3, ZBTB37, BPTF, MEF2D, MAML3, U2SURP, ARHGDIA, NCOR2, ZNF500, ZMYM4, TRIM28, SUDS3, CHD9, RCOR1, SMC1A, ETS1, GCN1, RNF2, XRCC4, RBM17, MBD1, CHD8, GNL2, ARID1B, ANP32B, CTNND1, HSF1, SUPT7L, ZBTB9, SMARCC2, PPP2R1A, CLASRP, ZNF148, CIZ1, MVP, BAZ1A, SUMO2, CENPT, ZNF281, RIF1, NFE2L2, MIS18BP1, ATF7, TOMM70, ARID3A, RRP12, KNOP1, RLF, EZR, MCM6, XRCC6, PRPF3, ZNF644, JDP2, GTF3C1, HDLBP, EFTUD2, SCAF1, ZNF24, HSPA9, DEK, PDCD11, INTS4, MYBL2, ZNF646, ZKSCAN1, CALD1, GLRX3, TFE3, HELLS, HSPA8, SRBD1, PIAS4, FSBP, SPTBN1, CFB, BHLHE40, SHPRH, WDR43, ZNF346, ZNF445, SMC3, SMARCAD1, TADA3, POLR3F, FANCD2, TAF12, PSMD8, SP100, TASOR, YY1, ZNF687, ZFHX3, POLE3, BNC2, ZNF318, MED7, DMAP1, ZNF263, ZBTB5, STIP1, POLR2A, FNBP4, PAF1, PHF3, ATF6B, BMAL1, INCENP, ZNF580, VEZF1, HDAC4, ZBTB38, UHRF1, ILF2, ARK2N, ZNF711, MLLT1, KDM4A, WDR33, H2AC21, NAF1, NSD3, PSME3, NUMA1, ZBED1, NKTR, NCOA2, RBM10, ZC3H11A, GTF3C3, TOP1, TWF2, PRR12, ZNF280D, KTN1, CEBPB, LARP7, HNRNPM, ATF4, CCDC43, CFDP1, MPHOSPH8, FOXC1, TSNAX, BCOR, ESRRA, GTF3C2, RAD18, CCAR1, PIAS1, ZNF618

Column: mmc8.xlsx-CORUM_IAV_SUMOup-Genes
Caption: bioinformatic analysis revealed distinct pathways that were enriched in enhanced SUMOylation following individual stresses (**Table S7**)  Table S7. Enrichr Pathway Analysis for Functional Classification of Host Substrates that Change in SUMOylation during IAV Infection and Other Stresses, Related to Figure 3
Genes (13): SRCAP, BLM, SFPQ, SUPT16H, TAF1, SPEN, SUPT5H, HIPK2, PIK3C2A, SSRP1, CPSF2, DAXX, ZRANB2

Column: mmc8.xlsx-CORUM_Shigella_SUMOup-Genes
Genes (5): THRAP3, NFATC2, MECP2, PCF11, PUF60
